Paper: PMC13559575
Gene lists read by software from the paper's tables and supplementary files (Rummagene). Names were converted to human gene symbols, whatever the organism studied; row order is not kept.

Column: v1.xml-Table_1-Enzyme_or_component
Genes (7): CDK5RAP3, DDRGK1, UBA5, UFC1, UFL1, UFSP1, UFSP2
